Paper: PMC8679837
Source: Rummagene, which extracts columns of genes from supplementary tables. Genes are given as human symbols even where the study used another organism, and not in the table's order.

Column: CTM2-11-e617-s002.xlsx-Sheet1-Table_S1_The_list_of_the_encoded_enzymes_of_the_metabolism_pathways
Caption: metabolic reprogramming and its expression was induced upon glucose starvation (Figure 1A and Figure **S1**)  Table S1  Click here for additional data file
Genes (40): ALDH2, ACSL6, ALDH1B1, ACOX3, ACAA1, ADH1B, ADH7, ADH5, CYP4A11, ADH1A, CPT1B, EHHADH, ACADSB, ACADVL, ALDH7A1, ACADM, ACSL3, ACAT1, CPT1C, ACOX1, HADHB, GCDH, ACADS, CYP4A22, ADH6, ACSL4, ADH1C, ALDH3A2, ECHS1, HADHA, ACSL5, ACAA2, ACAT2, HADH, ADH4, ACADL, CPT2, CPT1A, ALDH9A1, ACSL1

Column: CTM2-11-e617-s002.xlsx-Sheet1-Unnamed_1
Caption: metabolic reprogramming and its expression was induced upon glucose starvation (Figure 1A and Figure **S1**)  Table S1  Click here for additional data file
Genes (112): NR0B2, HSD17B11, PEX12, SERPINA6, SLC27A2, IDH2, CYP7B1, RXRA, PEX13, GSTK1, LONP2, AQP9, HACL1, RXRG, ACSL1, ALDH1A1, PNPLA8, ABCA6, IDI1, CYP39A1, ABCD3, PFKM, PHYH, ABCA8, CROT, TFCP2L1, ALDH8A1, CYP8B1, PEX16, PECR, SLC67A1, SLC23A1, ABCG4, PRDX5, PEX26, HSD17B4, OPTN, ABCD2, ACSL5, SCP2, CAT, ABCD1, LIPE, CH25H, RETSAT, ABCA4, ABCA2, AKR1D1, NR3C2, GCLM, ALDH9A1, CYP27A1, ISOC1, SLCO1A2, NR1H4, TTR, SOD1, ABCA5, PEX7, EFHC1, PEX6, PXMP2, RBP1, KLF1, BBOX1, SULT1B1, PIPOX, PEX1, PEX11G, ABCG8, SULT2B1, BCAR3, ABCA9, PEX19, FADS2, AR, PEX11A, HSD3B7, LCK, DHCR24, SLC23A2, EPHX2, FADS1, CYP46A1, AMACR, IDH1, DIO2, GC, SLC35B2, NEDD4, HAO1, ATXN1, SLC27A5, CYP7A1, PAOX, APOA1, NPC1, HSD3B1, NUDT12, GNMT, DIO1, SOAT2, HSD17B6, AGXT, ABCA1, NR1I2, BMP6, MLYCD, FDXR, SLC29A1, ABCA3, GNPAT

Column: CTM2-11-e617-s002.xlsx-Sheet1-Unnamed_2
Caption: metabolic reprogramming and its expression was induced upon glucose starvation (Figure 1A and Figure **S1**)  Table S1  Click here for additional data file
Genes (61): ENO1, PGAM1, LDHC, ALDH7A1, GALM, ALDH9A1, GPI, PGM1, ALDH3B2, ALDOC, ACSS1, PKLR, PGK1, PGK2, TPI1, PDHB, LDHAL6A, LDHA, ALDOB, PCK2, G6PC1, FBP2, PGAM2, PFKM, ADH7, BPGM, ALDH2, DLAT, DLD, ALDH3B1, ALDOA, GAPDH, ADH4, HK1, PFKP, ALDH3A1, AKR1A1, PGAM4, ADH1C, ENO3, ADH5, ALDH1A3, PCK1, GCK, LDHAL6B, ADH1B, G6PC2, PFKL, HK3, ADH1A, ACSS2, ADH6, ALDH1B1, LDHB, PGM2, HK2, FBP1, PDHA2, ENO2, ALDH3A2, PDHA1

Column: CTM2-11-e617-s002.xlsx-Sheet1-Unnamed_3
Caption: metabolic reprogramming and its expression was induced upon glucose starvation (Figure 1A and Figure **S1**)  Table S1  Click here for additional data file
Genes (108): CROT, POR, MCAT, CYGB, ECH1, ACAT2, PPARG, ALOX15, ACAA2, HSD17B4, DGAT2, ABCD4, SCP2, HACL1, PPARA, IRS1, HADHA, ACADVL, ADIPOR1, ALOX12, TWIST1, ECHDC2, ACADS, HAO1, HADH, PDK4, AKT2, PPARGC1A, ADH5, ALDH3A2, ACOT8, ACOX1, ETFDH, PHYH, PLA2G7, ACADM, PEX13, IVD, CRAT, ADIPOR2, HACL2, CPT1B, ECHS1, CYP24A1, TYSND1, AKT1, MECR, MTOR, ECHDC1, AMACR, EHHADH, SLC25A17, SLC27A2, PEX2, GCDH, ACAA1, CNR1, CPT1C, ACADL, APPL2, APOD, AUH, ABCD2, ACOX3, DECR1, CPT1A, IRS2, ALOX5, ACOX2, MAPK14, HAO2, FABP3, ACAT1, PRKAG2, CPT2, ACSM1, ABCD1, BDH2, PRKAA1, ACACB, PEX7, ETFB, ALOX15B, ADH4, ACAD10, ACOXL, LONP2, DECR2, LEP, ALOX12B, PLIN5, ETFA, ABCD3, HADHB, SESN2, NR4A3, PPARD, ADH7, ABCB11, MFSD2A, SIRT4, ADIPOQ, ACAD11, FABP1, SOX9, PECR, MLYCD, CYP4V2
